Paper: PMC11598119
Gene lists read by software from the paper's tables and supplementary files (Rummagene). Names were converted to human gene symbols, whatever the organism studied; row order is not kept.

Column: sensors-24-07161.nxml-Table_1-F
Genes (10): F7, F5, F9, F3, F11, F12, ATP5PF, F10, F8, F2
